Gene lists read by software from the paper's tables and supplementary files (Rummagene). Names were converted to human gene symbols, whatever the organism studied; row order is not kept.

Genes (5): F11 F2 F3 F7 ATP5PF
Column: fmicb-08-02154.nxml--Strain; fmicb-08-02154.nxml--Unnamed_0
Caption: Table **6**  Influence of supplementation of the YNB medium with the amino acid mixture (composition as in RPMI-1640) or L-glutamine (0.3 g L-1) on anticandidal in vitro activityPeptideF2F3F6F7P10F11

Paper: PMC5673977
